Paper: PMC11958643
Gene lists read by software from the paper's tables and supplementary files (Rummagene). Names were converted to human gene symbols, whatever the organism studied; row order is not kept.

Column: 41467_2025_58371_MOESM1_ESM.pdf-1-Closest_Gene
Genes (20): GABRA2, CNTNAP2, ETAA1, S1PR3, STIM2, CTNND2, IMMP2L, WDSUB1, OR5K1, SPICE1, RAI14, CCR5, LRP1B, UBE2V2, FRY, BTBD1, ACO1, HBE1, WWP1, OPCML
